Paper: PMC8180293
Source: Rummagene, which extracts columns of genes from supplementary tables. Genes are given as human symbols even where the study used another organism, and not in the table's order.

Column: ijgm-14-2227.nxml--Gene
Caption: The details of each SNP were presented in **Table 2**  Characteristics of the SNPs Associated with BMI and Their Associations with OsteoarthritisPRABEP1STXBP6LINC01122ADCY3LMX1BTRIM66BDNFCLIP1PTBP2GIPR, MIR642BHIP1HHIPCADM1OLFM4NLRC3,LOC101929732RPTORTMEM18CADM2SLC39A8/PRKNLOC107986544FTOMR548A2FIGNKCTD15ETV5UBE2E3RASA2SCARB2HIF1ANCREB1;KLF7ZZZ3PGPEP1TLR4TDRG1;LRFN2POC5, LOC441087HSD17B12LINGO2FHITNAV1, IPO9AS1LOC400867DMXL2FOXO3MTCH2GBE1ATP2A1CCDC171STX1BSEC16BLOC105372666, LOC105372667UHRF1BP1EPB41L4BMC4RAGBL4LOC646736RARBBCDIN3D, FAIM2NRXN3LOC105378797GPR61LOC107985979GALNT10GRID1TCF7L2ADCY9NPC1, RMC1ZC3H4LOC285762MIR548X2, PCDH9MTIF3TAL1
Genes (54): FHIT, STXBP6, ATP2A1, MC4R, BLTP3A, FOXO3, GALNT10, KCTD15, TAL1, PRKN, GBE1, AGBL4, TLR4, HHIP, FIGN, LINGO2, CADM1, CADM2, GPR61, CCDC171, MTCH2, TRIM66, NRXN3, SCARB2, ZZZ3, STX1B, UBE2E3, RARB, OLFM4, SLC39A8, PTBP2, LMX1B, MTIF3, DMXL2, TMEM18, ADCY9, HIP1, RASA2, CLIP1, BDNF, HSD17B12, RPTOR, TCF7L2, GRID1, OCA2, EPB41L4B, FTO, PGPEP1, ETV5, RABEP1, HIF1AN, SEC16B, ADCY3, ZC3H4
